Paper: PMC9127230
Source: Rummagene, which extracts columns of genes from supplementary tables. Genes are given as human symbols even where the study used another organism, and not in the table's order.

Column: fcvm-09-837725.nxml--Unnamed_2
Caption: of these CpGs per sample. We identified 12 CpGs with strong association with POAF (**Table 2**)  CpGs Associated with POAFADGRL3-AS1BAK1GOLGA2IMP3TNRC6AGSG1LLOC390705CCDC144CPCBSLINC01547
Genes (6): IMP3 GOLGA2 GSG1L CBS TNRC6A BAK1
